Paper: PMC3868490
Gene lists read by software from the paper's tables and supplementary files (Rummagene). Names were converted to human gene symbols, whatever the organism studied; row order is not kept.

Column: ijmm-33-01-0008.nxml--Gene_symbol
Caption: SEA revealed genes in the estrogen pathway that were downregulated following treatment with thymoquinone (**Table IV**)  List of genes which were downregulated following treatment with thymoquinoneUGT1A8SLC7A11IFIT1IF16C17orf64ALDH3A1UGT1A6IFIT2IFIT3HMOX1DNAH6TPRG1PCLOCHD5CCR1AKR1C1GSTA5AKR1B15HEATR7B1GPX2
Genes (19): AKR1B15, AKR1C1, ALDH3A1, CCR1, CHCT1, CHD5, DNAH6, GPX2, GSTA5, HMOX1, IFIT1, IFIT2, IFIT3, MROH2A, PCLO, SLC7A11, TPRG1, UGT1A6, UGT1A8
